Paper: PMC8684646 (part 9 of 11)
Source: Rummagene, which extracts columns of genes from supplementary tables. Genes are given as human symbols even where the study used another organism, and not in the table's order.

Column: 13099_2021_474_MOESM6_ESM.xlsx-F_Rhodospirillaceae_RNT-mol_name
Caption: The integral fine mapping results are shown in Additional file 5, **6**  Additional file 6: Table S6. Fine mapping results for gut microbiota in transverse colon
Genes (85): ZNF626, G6PC2, NOSTRIN, C1orf159, MARK3, ZNF253, SUSD1, CDK11B, AGTR1, TMPRSS5, SLC39A1, ZNF66, ZNF682, SLC22A5, ZNF90, CDK11A, JAK1, NUDT9, REXO2, MXRA8, KIF3A, THBS3, TTC12, RAPGEF6, TDRD10, RNF166, CLXN, CDK20, ZNF714, ANKRD65, HINT1, GNG10, IL6R, ZNF737, ATAD3B, NXPE1, BAG5, XRCC3, SLC22A4, HSDL2, STK39, ASPG, HSD17B11, ADGRL1, ATAD3C, B3GALT1, VDAC3, TNFRSF11B, SSU72, ZNF717, MMP23B, APRT, PERM1, PTPN13, TFB1M, HPS3, ANK1, CTU2, SLC35E2B, AP3M2, CHSY3, NXNL2, ZNF486, ZNF506, INTS11, PTGR1, ITGB3BP, PPP1R13B, CHTOP, ANKK1, CNKSR3, NAP1L5, SPC25, ISG15, HSD17B13, ANAPC4, SLC27A3, CALML6, ZNF333, SMIM19, ACSL6, KLHDC4, DHRS9, KLC1, ARSJ

Column: 13099_2021_474_MOESM6_ESM.xlsx-F_Ruminococcaceae_RNT-ens_gene_id; 13099_2021_474_MOESM6_ESM.xlsx-F_Ruminococcaceae_RNT-mol_name
Caption: The integral fine mapping results are shown in Additional file 5, **6**  Additional file 6: Table S6. Fine mapping results for gut microbiota in transverse colon
Genes (29): EIF4E2, RSU1, COLEC11, C1QL3, PLCD1, NMUR1, EEPD1, TRDMT1, RNF207, TRANK1, TRNT1, TIGD1, CGGBP1, ZNF143, CARF, PTER, B3GNT7, ALPG, C3orf38, NSUN6, XYLB, SCUBE2, C2orf72, TPO, BMPER, MRC1, CUBN, NPHP4, THAP3

Column: 13099_2021_474_MOESM6_ESM.xlsx-F_Streptococcaceae_RNT-ens_gene_id; 13099_2021_474_MOESM6_ESM.xlsx-F_Streptococcaceae_RNT-mol_name
Caption: The integral fine mapping results are shown in Additional file 5, **6**  Additional file 6: Table S6. Fine mapping results for gut microbiota in transverse colon
Genes (80): SMYD4, SERPINF2, GLIPR1L2, CLIC3, FUT7, ENTR1, C1QTNF9, LCMT2, CAPN3, NELFB, SULT1A2, NEDD4L, PLCD1, LRRC57, NPIPB9, LAT, GLS, SERPINF1, ZNF519, TUBGCP4, GLIPR1L1, DPH7, SETBP1, MAB21L4, ABCA2, DNLZ, DPH1, MAN1B1, NPIPB7, PLA2G4E, MAPDA, TRANK1, NPDC1, EIF3C, LCN12, PRELID3A, CKMT1A, PHPT1, RPA1, FRA10AC1, NOXA1, RTN4RL1, PSMG2, STPG3, NOC3L, LCN15, CYP2C8, TMEFF2, WRN, ZSCAN29, RIT2, EXD3, MIPEP, UTP25, GPR35, CAPS2, LCNL1, LCN8, KRR1, XPO6, TMEM141, TUFM, MPPE1, URB1, SULT1A1, TCTN3, CATSPER2, DPP7, STRC, GLIPR1, NDUFA10, RABL6, ANKMY1, NFATC2IP, WDR81, XYLB, PNPLA7, SEH1L, ENTPD1, CEP192

Column: 13099_2021_474_MOESM6_ESM.xlsx-F_Sutterellaceae_RNT-ens_gene_id; 13099_2021_474_MOESM6_ESM.xlsx-F_Sutterellaceae_RNT-mol_name
Caption: The integral fine mapping results are shown in Additional file 5, **6**  Additional file 6: Table S6. Fine mapping results for gut microbiota in transverse colon
Genes (62): TMEM98, APRT, ANKMY1, WDR81, CTU2, CCDC57, POGK, SMYD4, SERPINF1, DPH1, TSPAN10, GATB, CCT6B, PDHB, NARF, RNF166, SERPINF2, KLHDC4, LIG3, TRIM9, FAM228A, ABHD6, MAEL, HEXD, MAB21L4, NDUFA10, DCLK2, RPP14, DROSHA, SAV1, AADAC, MPC2, RTN4RL1, MFN2, KLHL29, UBXN2A, ABHD12B, FKBP1B, GPR35, PFN4, QTGAL, PYGL, TIPRL, FN3K, RPS3A, WDR45B, RPA1, ARF4, OGFOD3, TXNDC16, GPA33, FN3KRP, SF3B6, ITSN2, CCDC66, TNFRSF8, CYBC1, FAM228B, DCXR, OXLD1, GPC5, CREG1

Column: 13099_2021_474_MOESM6_ESM.xlsx-F_Veillonellaceae_RNT-ens_gene_id
Caption: The integral fine mapping results are shown in Additional file 5, **6**  Additional file 6: Table S6. Fine mapping results for gut microbiota in transverse colon
Genes (55): MRPL34, USP39, RPL37A, PLGLB1, DDA1, DNAH6, BABAM1, IQCN, ANK1, LGALS3, ANKLE1, TACC2, TMPRSS5, OCEL1, ATIC, VAMP5, RASGEF1B, ISYNA1, MRPL35, REXO2, RAB8A, HAUS8, ANKK1, PGPEP1, TGOLN2, ZNF717, TTC12, GNLY, C19orf44, AP3M2, CHMP3, SSBP4, COA6, PCNX2, TPK1, IMMT, POLR1A, PLEKHA1, TMCO1, ARHGEF35, SMIM19, VDAC3, MGST3, PDE4C, OR2A7, GGCX, NOAZFP, BTBD16, NXPE1, CYP4F2, ALDH9A1, DACT1, BARD1, IL15, CYP4F11

Column: 13099_2021_474_MOESM6_ESM.xlsx-F_Veillonellaceae_RNT-mol_name
Caption: The integral fine mapping results are shown in Additional file 5, **6**  Additional file 6: Table S6. Fine mapping results for gut microbiota in transverse colon
Genes (56): TTC12, ISYNA1, VDAC3, IL15, RPL37A, CTAGE8, DNAH6, ALDH9A1, NOAZFP, IQCN, BTBD16, ARHGEF35, VAMP5, SMIM19, DACT1, OR2A7, TMPRSS5, GGCX, PLGLB1, NXPE1, POLR1A, AP3M2, ANKK1, C19orf44, ZNF717, ATIC, PDE4C, MGST3, TPK1, PCNX2, DDA1, CYP4F2, MRPL34, OCEL1, PGPEP1, ANK1, SSBP4, RASGEF1B, RAB8A, USP39, TACC2, TMCO1, MRPL35, REXO2, BARD1, IMMT, TGOLN2, GNLY, ANKLE1, PLEKHA1, HAUS8, COA6, LGALS3, CHMP3, BABAM1, CYP4F11

Column: 13099_2021_474_MOESM6_ESM.xlsx-G_Acidaminococcus_RNT-ens_gene_id
Caption: The integral fine mapping results are shown in Additional file 5, **6**  Additional file 6: Table S6. Fine mapping results for gut microbiota in transverse colon
Genes (126): AGAP4, GGT1, RRM2, CYP4F2, PDE4C, SSBP4, MTMR9, SYNRG, SSU72, MRM1, BORCS5, USP10, IMMP2L, RECQL, TFIP11, CTSB, PRCP, HPS4, KNG1, DHRS9, SNRPF, BABAM1, PERM1, CCL4, ISG15, OCEL1, MXRA8, IFRD1, CPN2, CIBAR2, XXYLT1, SEH1L, ATAD3B, DUSP14, STRN4, DDA1, PCMTD1, DNAH5, DNAJC18, MYO19, GRHL1, SLC35E2B, CDC25B, CTNNA1, MRPL34, LSG1, ANKLE1, CISD3, ANKRD65, TAF1B, C1orf159, NDUFA12, SMCO4, CALML6, TMEM230, MPPE1, LRRN2, ZNHIT3, C19orf44, LSMEM1, SMIM30, LRRC15, PSMG2, PRELID3A, IQCN, C2orf72, RFC4, PRR4, CENPN, ATAD3C, CDK11A, CRYBB3, NKPD1, DDX52, ISYNA1, MMP28, C2CD5, TRMT9B, CCDC90B, ZNF217, HAUS8, GGNBP2, CDK11B, STK39, TADA2A, ABRACL, TIGD1, SNTG2, CALM3, CEP192, PCGF2, CRYBB2, SGSM1, DMWD, PFDN1, SH3YL1, YWHAQ, ALPG, B3GNT7, PKD1L2, ASAH2, ASAH2B, PNMA8A, NOSTRIN, MAVS, TPO, EIF4E2, AGAP6, RAB8A, ZNF519, CYP4F11, TBC1D3F, CMC2, B3GALT1, G6PC2, NMUR1, RPS6, PYROXD1, PGPEP1, INTS11, SLC24A2, SIL1, GPR19, SPC25, RTP4, NEIL2

Column: 13099_2021_474_MOESM6_ESM.xlsx-G_Acidaminococcus_RNT-mol_name
Caption: The integral fine mapping results are shown in Additional file 5, **6**  Additional file 6: Table S6. Fine mapping results for gut microbiota in transverse colon
Genes (127): RECQL, MRPL34, KNG1, BORCS5, GGT1, SEH1L, MPPE1, ZNHIT3, SPC25, RRM2, CCDC90B, CTSB, PRCP, B3GNT7, DNAJC18, G6PC2, IFRD1, ISG15, TBC1D3F, CDK11A, ISYNA1, MRM1, SH3YL1, ATAD3B, LSG1, USP10, RAB8A, CDK11B, CDC25B, PYROXD1, NDUFA12, SLC35E2B, DHRS9, CCL4, EIF4E2, DDX52, NKPD1, LRRN2, C1orf159, PSMG2, ANKLE1, LSMEM1, PGPEP1, PFDN1, TMEM230, NOSTRIN, SLC24A2, XXYLT1, OCEL1, CMC2, C2orf72, C2CD5, CTNNA1, CRYBB2, TADA2A, SSBP4, ALPG, SYNRG, ANKRD65, PCMTD1, DMWD, RTP4, MTMR9, TPO, MYO19, ASAH2, C19orf44, SNTG2, AGAP4, CENPN, MAVS, NMUR1, GRHL1, ATAD3C, CEP192, AGAP6, ASAH2B, STRN4, RPS6, SNRPF, TIGD1, MMP23B, YWHAQ, GGNBP2, PKD1L2, PCGF2, RFC4, CRYBB3, SMIM30, ZNF217, ABRACL, DUSP14, PRELID3A, CIBAR2, TRMT9B, MXRA8, DNAH5, HAUS8, PDE4C, CYP4F2, PRR4, BABAM1, SSU72, HPS4, PNMA8A, MMP28, TFIP11, INTS11, TAF1B, SMCO4, B3GALT1, CYP4F11, CPN2, NEIL2, SGSM1, CISD3, SIL1, STK39, IMMP2L, IQCN, PERM1, DDA1, ZNF519, LRRC15, CALM3, GPR19, CALML6

Column: 13099_2021_474_MOESM6_ESM.xlsx-G_Aestuariispira_RNT-ens_gene_id
Caption: The integral fine mapping results are shown in Additional file 5, **6**  Additional file 6: Table S6. Fine mapping results for gut microbiota in transverse colon
Genes (102): GSTP1, YIF1B, NDUFA3, MCCC1, TNFRSF8, SAMD4B, ALDH3B2, PRP4K, CNR1, GALK2, ZNF780A, MTHFR, NCCRP1, NQO2, DDX60L, NDUFV3, NUTM2A, CFL1, HEATR3, DPP3, CPVL, ZNF880, C19orf33, SNX32, CCS, SARS2, OSCAR, RHOD, ATP11B, MYLK4, ZNF571, TFF3, ECHDC1, KCNK6, C2CD2, CARNS1, RPS9, ACTN3, ZNF761, VPS35L, PPID, MAP6D1, ZNF160, ZNF585B, SHLD2, RCE1, OPN4, CATSPERG, RSPH1, LILRA3, ATP8B4, NAPG, PAK4, ZFP30, LRFN4, LAIR2, ZNF568, ZNF320, TCIRG1, ZNF528, ZNF607, PPP1R14A, CTSF, PTPRCAP, RPS6KB2, KNOP1, YEATS2, TMEM144, YIF1A, TWSG1, TMTC1, GRK4, ZNF701, BMPR1A, RPS16, LMCD1, TBX10, PPP2R1A, PSMD2, RASGRP4, UMODL1, SYCP2L, PSMG4, SMIM8, CAPN12, NUTM2D, FBXO17, CCDC91, ETFDH, CRHR2, ZNF816, MFN2, RAD9A, ZNF600, GRID1, ZNF611, TMC4, ZNF83, LRPAP1, ZNF415, ZNF677, KLC2

Column: 13099_2021_474_MOESM6_ESM.xlsx-G_Aestuariispira_RNT-mol_name
Caption: The integral fine mapping results are shown in Additional file 5, **6**  Additional file 6: Table S6. Fine mapping results for gut microbiota in transverse colon
Genes (103): RPS6KB2, VPS35L, NDUFV3, SMIM8, CARNS1, DDX60L, YEATS2, ZNF83, CCDC91, SNX32, RSPH1, NDUFA3, TBX10, DPP3, FBXO17, TMEM144, YIF1B, RPS9, KLC2, SAMD4B, ZNF415, ECHDC1, HEATR3, CRHR2, PPID, LILRA3, NUTM2A, NCCRP1, GRK4, MCCC1, LAIR2, SHLD2, ZFP30, ZNF571, OSCAR, ZNF160, TWSG1, C19orf33, RAD9A, PPP1R14A, SARS2, ZNF611, TMTC1, GSTP1, ZNF568, ALDH3B2, GRID1, ZNF677, ZNF816, NUTM2D, RHOD, CTSF, CAPN12, GALK2, LMCD1, ZNF600, SYCP2L, PSMG4, ETFDH, ZNF780A, RCE1, KCNK6, ATP11B, PSMD2, CFL1, RASGRP4, PRP4K, ZNF701, PPP2R1A, YIF1A, ZNF585B, NAPG, LRPAP1, KNOP1, ZNF880, TCIRG1, ZNF607, TMC4, ZNF528, MTHFR, TNFRSF8, PAK4, RPS16, UMODL1, CPVL, ACTN3, CHN2, BMPR1A, CATSPERG, ZNF320, C2CD2, CNR1, LRFN4, CCS, OPN4, MFN2, ZNF761, PTPRCAP, ATP8B4, MYLK4, MAP6D1, NQO2, TFF3

Column: 13099_2021_474_MOESM6_ESM.xlsx-G_Akkermansia_RNT-ens_gene_id; 13099_2021_474_MOESM6_ESM.xlsx-G_Akkermansia_RNT-mol_name
Caption: The integral fine mapping results are shown in Additional file 5, **6**  Additional file 6: Table S6. Fine mapping results for gut microbiota in transverse colon
Genes (43): PDHB, NTAQ1, SNTB1, NPIPB4, MOXD1, PSMG4, PCNX2, CCDC90B, ABHD6, GPR158, TAF2, WDR25, CEMIP2, SETBP1, RIT2, PRP4K, RALGAPA1, POLR3G, NQO2, TM7SF3, ITPR2, CCDC91, BCAT1, NTPCR, PRORP, DNAH3, ACSM5, PACRGL, SLC18B1, CRYM, TTC6, LPIN2, BEGAIN, RPP14, COL28A1, PDSS1, ACOX2, SLC25A29, VNN2, VNN1, PRCP, MYLK4, ACSM1

Column: 13099_2021_474_MOESM6_ESM.xlsx-G_Alistipes_RNT-ens_gene_id; 13099_2021_474_MOESM6_ESM.xlsx-G_Alistipes_RNT-mol_name
Caption: The integral fine mapping results are shown in Additional file 5, **6**  Additional file 6: Table S6. Fine mapping results for gut microbiota in transverse colon
Genes (39): ISYNA1, CYP4F2, SLC22A31, BABAM1, DEF8, ZNF786, DRC4, MRPL34, ZNF783, PRKD3, ATP6V0E2, SPATA7, DNAJC21, CDK10, ZNF276, ANKLE1, SERPINE2, DDA1, MAP3K1, DBNDD1, RAB8A, PGPEP1, AMACR, OCEL1, APRT, C19orf44, ZNF425, PDE4C, ALDH7A1, CYP4F11, RPL13, HAUS8, GALC, LRRC61, RNF166, CEBPZ, SETD9, SSBP4, IQCN

Column: 13099_2021_474_MOESM6_ESM.xlsx-G_Alloprevotella_RNT-ens_gene_id; 13099_2021_474_MOESM6_ESM.xlsx-G_Alloprevotella_RNT-mol_name
Caption: The integral fine mapping results are shown in Additional file 5, **6**  Additional file 6: Table S6. Fine mapping results for gut microbiota in transverse colon
Genes (76): EPB41L3, RPL14, GABRB3, DAP, VXN, TTC4, RALB, HAVCR1, LMTK1, CCDC91, CARS2, TMTC1, KRT12, ASCL5, MAPK9, B3GNT8, KCNH4, BTNL3, RNPEP, TMEM9, ADHFE1, GATAD1, CEACAM3, CEACAM21, B9D2, EPB41L5, CCDC40, RPS19, PLEKHH2, ZNF619, GAA, USP24, MED7, RUFY1, CARD14, ADAM19, NIPAL4, LRPPRC, MYO9A, ADA2, SAMD9L, ZNF385C, TBC1D9B, CD276, CAST, TIMD4, TNNI1, DDX59, MTFR1, TMEM230, RFX3, ERAP1, SCTR, CAMKMT, TMEM37, MROH7, MRPL42, CDC25B, MARCHF6, STEAP3, ARMC1, KHDRBS2, BTNL8, IL17RA, SLC38A10, KRT24, ERAP2, KRT9, NT5C3B, HNRNPH1, MAVS, DHX58, KRT39, MARCO, L3MBTL4, LYPD3

Column: 13099_2021_474_MOESM6_ESM.xlsx-G_Anaerostipes_RNT-ens_gene_id; 13099_2021_474_MOESM6_ESM.xlsx-G_Anaerostipes_RNT-mol_name
Caption: The integral fine mapping results are shown in Additional file 5, **6**  Additional file 6: Table S6. Fine mapping results for gut microbiota in transverse colon
Genes (48): SMIM24, RIT1, TDRD10, ROPN1, ATP8B3, NCLN, CDK11B, INTS1, EFNA3, NPIPB4, TRMT44, CEP104, WRAP73, CSNK1G2, ACOX3, CEP68, AP3D1, DFFB, PSMG3, MMEL1, CRYM, CCT3, ZNF236, PAQR6, THBS3, NARS2, DNAH3, FAM3C, TTC24, JSRP1, ZNF554, BGLAP, MRM2, SLC35E2B, HAPLN1, THOP1, AMH, ACSM1, AFAP1, FAAP20, GLMP, CDK11A, CCDC14, LSM7, CYP2W1, ATAD3B, ACSM5, MORN1

Column: 13099_2021_474_MOESM6_ESM.xlsx-G_Bacteroidales_RNT-ens_gene_id
Caption: The integral fine mapping results are shown in Additional file 5, **6**  Additional file 6: Table S6. Fine mapping results for gut microbiota in transverse colon
Genes (180): ATAD3C, PDPK1, FCGRT, COL23A1, CES1, GGA3, AP2A1, IRF3, ATAD3B, HS3ST6, FBF1, TYW1, ZNF175, KNDC1, FREM1, POGLUT1, SIGLEC16, CDK11B, FARSA, NPIPA2, PRR12, TFF3, AKTIP, MRPL38, SLC38A10, PPFIA3, RRN3, GFRA2, TMEM204, CFAP46, CFAP91, TTC39B, TMEM87B, BARD1, BTNL8, TMEM120B, TPSB2, CYP2E1, BRICD5, GLIPR1L2, GATC, FAM153A, ECI1, MERTK, ADGRL4, SLC35E2B, DKKL1, GSK3B, HNRNPAB, CARD14, RBL2, PERM1, RABGEF1, FLYWCH1, RUVBL2, TPSD1, PPP1R13B, WDR7, EME2, COQ5, INTS11, ZNF83, NTAN1, ZNF649, MSRB1, ZNF841, RGPD8, GBA3, MLST8, HOOK2, NOMO1, BTNL3, QRICH2, POLR1B, BRME1, FAHD1, NUP85, GABRB3, FASTKD4, ASPG, C12orf43, COX17, MFSD11, SIGLEC14, ZG16B, APBA2, GGH, C1orf159, SS18, BMERB1, MRI1, POLI, ZNF528, BAG5, ADGRA3, CENPN, SIGLEC11, SSU72, P2RX4, LPCAT2, SLC6A16, PPP2R1A, NOMO3, CCDC154, MSI1, CDK11A, GREP1, ZNF701, IL1RN, ASPDH, SIGLEC12, IFT140, NUP62, HSD17B14, IGFALS, NPIPA5, MXRA8, PKD1L2, CCDC60, MORN3, PAOX, TEN1, CCDC171, FAM3B, CCDC40, PAX8, KLC1, MRPS7, NUCB1, TELO2, IZUMO1, ZNF432, ZC3H8, BICDL2, ZNF600, BACE2, ALDH16A1, KRR1, TTL, GRIN2C, GCN1, TMEM132B, PRPSAP1, ZNF880, TNFRSF11B, KDM2B, SIRT4, NDE1, CLCN7, SPPL3, ANKRD65, RNF157, HAGH, CALML6, GLIPR1, RABL2A, NDUFB10, MED25, CMC2, PSD4, XRCC3, ISG15, C2CD2, TRIM65, ATP5PD, GAA, GLIPR1L1, UMODL1, ADGRL1, ZNF205, LMTK1, UBE2I, CAPS2, MARK3, CRCP, ARMC7, ZNF454, NPIPA1, MTG1, MX1

Column: 13099_2021_474_MOESM6_ESM.xlsx-G_Bacteroidales_RNT-mol_name
Caption: The integral fine mapping results are shown in Additional file 5, **6**  Additional file 6: Table S6. Fine mapping results for gut microbiota in transverse colon
Genes (182): C2CD2, COX17, DKKL1, ISG15, MXRA8, BTNL3, PPP2R1A, GRIN2C, KDM2B, NUCB1, SIGLEC14, FAHD1, RNF157, TTL, FASTKD4, ASPDH, TTC39B, NUP85, CMC2, GAA, TELO2, GFRA2, KNDC1, ADGRL1, POLI, CFAP91, WDR7, RGPD8, C1orf159, GLIPR1L2, TMEM120B, GSK3B, MX1, NOMO1, HOOK2, BAG5, BRME1, MRI1, MERTK, TMEM204, SIGLEC12, MARK3, NTAN1, PAOX, QRICH2, BMERB1, SLC6A16, ATAD3B, POGLUT1, NDE1, MSI1, PRPSAP1, TPSB2, CAPS2, PDPK1, FBF1, CCDC154, GLIPR1L1, ZC3H8, SS18, ZNF454, BACE2, ZNF528, IGFALS, TPSD1, HSD17B14, RRN3, SPPL3, TYW1, SLC35E2B, ZNF175, ANKRD65, ZNF83, CRCP, UMODL1, ZNF880, PKD1L2, ZNF600, RUVBL2, HNRNPAB, ATP5PD, IZUMO1, GGH, MORN3, APBA2, FARSA, CYP2E1, BTNL8, SLC38A10, GREP1, BICDL2, ASPG, GABRB3, LPCAT2, CFAP46, GATC, LMTK1, TFF3, FREM1, BARD1, CES1, KRR1, SIGLEC16, BRICD5, CCDC171, KLC1, AKTIP, PAX8, TMEM132B, UBE2I, COL23A1, IFT140, PERM1, CDK11A, ZNF701, SIGLEC11, P2RX4, MFSD11, NUP62, RABGEF1, MED25, SIRT4, COQ5, EME2, ZNF649, HS3ST6, FLYWCH1, TNFRSF11B, PRR12, CARD14, CCDC40, IL1RN, GLIPR1, POLR1B, PSD4, NPIPA1, NDUFB10, TRIM65, GGA3, HAGH, ZNF432, TEN1, ECI1, ADGRA3, CCDC60, MPV17L, CLCN7, CENPN, PPFIA3, ADGRL4, PPP1R13B, TMEM87B, NPIPA2, MMP23B, MLST8, ZNF841, CALML6, XRCC3, SSU72, RABL2A, MSRB1, ARMC7, NOMO3, FCGRT, GCN1, ZG16B, ZNF205, MRPS7, CDK11B, ALDH16A1, RBL2, AP2A1, GBA3, NPIPA5, C12orf43, FAM153A, MRPL38, MTG1, ATAD3C, INTS11, FAM3B, IRF3

Column: 13099_2021_474_MOESM6_ESM.xlsx-G_Bacteroidetes_RNT-ens_gene_id
Caption: The integral fine mapping results are shown in Additional file 5, **6**  Additional file 6: Table S6. Fine mapping results for gut microbiota in transverse colon
Genes (70): FRS2, CD59, ANKRD40, DTYMK, ENOSF1, ANKMY1, ANK1, SGCA, CTDP1, SLFN12, EPN3, YJEFN3, NDUFA10, LPAR2, BORCS8, NDNF, ZNHIT3, PTGR1, PRDM5, CYP2C8, TCTN3, ZNF506, NME1, COLEC11, YES1, RDM1, XYLT2, PDK2, GNGT2, MAB21L4, HSDL2, SUSD1, ATG4B, MYCBPAP, CCT2, RASL10B, CCT6B, GGNBP2, ISYNA1, GPR35, NAT10, LYZ, YEATS4, ENTPD1, PITRM1, HAPLN4, BLTP1, UBA52, CCL4, NUP107, HDLBP, ZNF253, STK25, LIG3, ANO5, MRPL27, TAC4, AP3M2, PGPEP1, SLFN5, MMP28, ANXA5, SSBP4, FABP2, SLFN11, SPATA20, MYO19, NME1-NME2, D2HGDH, GNG10

Column: 13099_2021_474_MOESM6_ESM.xlsx-G_Bacteroidetes_RNT-mol_name
Caption: The integral fine mapping results are shown in Additional file 5, **6**  Additional file 6: Table S6. Fine mapping results for gut microbiota in transverse colon
Genes (71): COLEC11, AP3M2, YES1, CCL4, SSBP4, SLFN12, ENOSF1, GPR35, UBA52, CCT6B, SGCA, PGPEP1, ZNF253, ZNF506, ANO5, HDLBP, LIG3, NDUFA10, PTGR1, ENTPD1, STK25, ANKMY1, LYZ, LPAR2, NME1-NME2, BLTP1, D2HGDH, EPN3, NAT10, NME1, YJEFN3, SUSD1, MEF2B, MRPL27, CTDP1, BORCS8, RASL10B, ZNHIT3, CCT2, PITRM1, TCTN3, FRS2, HAPLN4, PRDM5, DTYMK, NDNF, GNG10, YEATS4, GNGT2, MYCBPAP, ISYNA1, ANK1, HSDL2, SPATA20, SLFN11, ANKRD40, ATG4B, CD59, GGNBP2, SLFN5, MAB21L4, CYP2C8, MYO19, ANXA5, MMP28, FABP2, RDM1, PDK2, NUP107, XYLT2, TAC4

Column: 13099_2021_474_MOESM6_ESM.xlsx-G_Barnesiella_RNT-ens_gene_id; 13099_2021_474_MOESM6_ESM.xlsx-G_Barnesiella_RNT-mol_name
Caption: The integral fine mapping results are shown in Additional file 5, **6**  Additional file 6: Table S6. Fine mapping results for gut microbiota in transverse colon
Genes (26): STK39, MIMS2, RSRC1, PYROXD1, SPC25, DLG5, RPS24, C2CD5, RARRES1, DHRS9, MLF1, GRHL1, LXN, AFDN, RECQL, TTLL2, G6PC2, SNX13, LPIN1, B3GALT1, NXPE1, RRM2, GFM1, TAF1B, NOSTRIN, REXO2

Column: 13099_2021_474_MOESM6_ESM.xlsx-G_Bifidobacterium_RNT-ens_gene_id
Caption: The integral fine mapping results are shown in Additional file 5, **6**  Additional file 6: Table S6. Fine mapping results for gut microbiota in transverse colon
Genes (63): BTBD6, ASAH1, PCNX4, CLBA1, TSPO, CRHR2, ABHD6, JKAMP, CCDC134, WBP2NL, FKBP15, L3HYPDH, FER1L6, UQCC1, CYB5R3, MYH7B, SMDT1, CYP2D7, SNU13, DACT1, GPR180, BRF1, NDUFA6, SLC25A16, PRPF4, ATOH7, RGS3, POLE3, EP300, WDR31, RPP14, RALY, TGDS, SERHL2, NAGA, CCNT2, DCT, RRP7A, PDHB, EFCAB6, CPNE1, C9orf43, BRI3, TP53INP2, NUDT14, PCM1, ARFGAP3, MCM6, SIVA1, CPVL, CSGALNACT1, CDC26, CLDN10, TYW2, CSDC2, MEI1, MAP1LC3A, ACOX2, NSUN6, ST13, SACK1F, DHRS7, CYP2D6

Column: 13099_2021_474_MOESM6_ESM.xlsx-G_Bifidobacterium_RNT-mol_name
Caption: The integral fine mapping results are shown in Additional file 5, **6**  Additional file 6: Table S6. Fine mapping results for gut microbiota in transverse colon
Genes (65): MCM6, CHN2, SERHL2, ATOH7, NDUFA6, EP300, LOC102724971, MYH7B, RPP14, NSUN6, NUDT14, DHRS7, ARFGAP3, DCT, ACOX2, PDHB, PCM1, SNU13, TYW2, CYP2D6, CPNE1, RGS3, UQCC1, ABHD6, SACK1F, POLE3, GPR180, CPVL, SIVA1, CCNT2, JKAMP, MAP1LC3A, C9orf43, CDC26, FKBP15, CLDN10, NAGA, CRHR2, L3HYPDH, BTBD6, ASAH1, RALY, BRF1, EFCAB6, CYB5R3, BRI3, DACT1, MEI1, CSGALNACT1, CCDC134, WBP2NL, PRPF4, CSDC2, RRP7A, ST13, WDR31, SMDT1, CYP2D7, TGDS, PCNX4, CLBA1, FER1L6, TSPO, SLC25A16, TP53INP2

Column: 13099_2021_474_MOESM6_ESM.xlsx-G_Blautia_RNT-ens_gene_id; 13099_2021_474_MOESM6_ESM.xlsx-G_Blautia_RNT-mol_name
Caption: The integral fine mapping results are shown in Additional file 5, **6**  Additional file 6: Table S6. Fine mapping results for gut microbiota in transverse colon
Genes (60): PCDHB16, LY86, ZNF236, PCDHB8, EPHX2, DPY19L2, RIGI, DRC8, SPMIP6, AQP3, KIF24, GNS, EIF3F, ARL9, NDUFV3, APTX, SRP72, FCHSD1, TBC1D9B, CFAP410, ADRA1A, NAALADL2, LEMD3, CCDC25, ELP3, PCDHB2, CYB5R2, CSTB, PDSS1, EXOC1, NOL6, IL11RA, FAM3C, LRRC3, AASDH, NUDT2, PCDHA2, PNMA2, GPR158, PIGO, PTTG1IP, RASGRP3, ESCO2, GSTA1, MAPK9, ACO1, CNTFR, BTNL8, RNF14, SPINK4, PFKL, HIBADH, HNRNPH1, BTNL3, PCDHB12, REST, SRD5A3, RUFY1, WDR7, POLI

Column: 13099_2021_474_MOESM6_ESM.xlsx-G_Butyricicoccus_RNT-ens_gene_id; 13099_2021_474_MOESM6_ESM.xlsx-G_Butyricicoccus_RNT-mol_name
Caption: The integral fine mapping results are shown in Additional file 5, **6**  Additional file 6: Table S6. Fine mapping results for gut microbiota in transverse colon
Genes (87): TCF19, COLEC11, CNGA3, PEPD, UNC50, IFI27L2, VWA2, CHP2, ERN2, ITPRIPL1, ACTR1B, GPR42, PROSER3, TSGA10, LY6G5B, MITD1, CYP21A2, ANKRD36B, IGFLR1, FAM178B, BAG6, SERPINA11, MAG, ZNF565, NUCKS1, DMKN, DYNLT2B, SNX13, ZNF514, C4A, CNNM4, LIN37, ADRA2B, ADRB1, ANK1, AP3M2, LST1, MICA, FIGNL1, LIPT1, SLC5A11, CIAO1, CASP7, VARS2, MUC4, LYG1, MUC20, FAHD2B, PNPT1, XXYLT1, MICB, KCNIP3, SKIC2, COX6B1, ARHGAP33, POU5F1, ZKSCAN2, UPK1A, SERPINA5, AFF3, PM20D1, SERPINA6, PPP4R3B, SLC41A1, HLA-C, UTP25, VWC2, ZNF792, ANKRD36C, U2AF1L4, ANKRD36, CCHCR1, PSORS1C2, ZNF181, KCTD15, NEURL3, PSORS1C1, SCGB2B2, POLR2I, PDPN, GPAT2, IFI27L1, ZNF30, NRROS, FLOT1, APOM, ZNF302

Column: 13099_2021_474_MOESM6_ESM.xlsx-G_Butyrivibrio_RNT-ens_gene_id; 13099_2021_474_MOESM6_ESM.xlsx-G_Butyrivibrio_RNT-mol_name
Caption: The integral fine mapping results are shown in Additional file 5, **6**  Additional file 6: Table S6. Fine mapping results for gut microbiota in transverse colon
Genes (138): TSLP, NPHS2, COX19, SRGAP2C, WDR97, FGF14, MPST, FOXRED2, AARS2, CERS5, BTAF1, GLI4, MRPL14, ISX, TDRD5, PDPN, ABCC10, SLC10A2, CAPS, NAPRT, LIMA1, FRS2, SLC25A41, VMAC, WDR36, LIME1, RNF8, NDUFA11, RBL2, PROZ, ZNF517, FUT6, PCNX1, IFT74, CATSPER2, MCTP2, LMBR1L, NKAIN4, COX14, ERCC5, RGS19, TRNT1, CCDC50, PM20D1, BTBD9, GSDMD, KIFC2, ZFTRAF1, KIF6, H1-7, F10, WARS2, C9orf72, TMEM232, TONSL, HGH1, MDGA1, ADGRE1, MCF2L, F7, APOL4, EXOC2, ATP11A, ZNF34, FAM20C, ZC3H12D, PRKAR1B, AFG2B, GPIHBP1, APIP, UPF3A, RMND1, DNAH5, UTS2B, MIMS2, NAT10, SLC28A2, OPRL1, DUS3L, PARP10, OTOGL, LAMP5, DRC2, LGALS2, SPG11, SHF, RPL8, TOP1MT, TOR3A, PLEC, PCMTD2, AXDND1, VPS13A, DNAAF5, SLC41A1, SLC5A4, GTF2F1, TNKS2, CACNB3, CYP2W1, KCNQ2, CATSPERQ, RHPN1, SUPT3H, DNAJC22, LY6K, VPS28, TMEFF2, NUP107, CDRT15, TBX15, SLC25A46, GRTP1, FRMD5, PDHX, OR10AD1, PPDPF, P3H2, AKTIP, NUCKS1, YEATS4, TJAP1, COX16, CAT, RASA3, ANXA2, LHX4, CPSF1, C8orf33, CDC16, GLS, MROH6, LYZ, ZC3H3, TRIM69, RTCB, KANSL2, CCT2

Column: 13099_2021_474_MOESM6_ESM.xlsx-G_Clostridiales_RNT-ens_gene_id; 13099_2021_474_MOESM6_ESM.xlsx-G_Clostridiales_RNT-mol_name
Caption: The integral fine mapping results are shown in Additional file 5, **6**  Additional file 6: Table S6. Fine mapping results for gut microbiota in transverse colon
Genes (40): RGS5, ZNF507, ARMC7, NPHS2, RSPO4, PDCD5, EYA2, TNKS2, BTAF1, SRPK2, KLHL5, TTC38, CDRT15, RFC1, SIRPB2, NOP56, SLC2A10, AXDND1, EEF1E1, PKDREJ, LHX4, WFDC3, PSMF1, MTNAP1, GM2A, SPATA25, FAT2, PPARA, NSFL1C, TOR3A, DNTTIP1, ATP5PD, ZNF334, TDRD5, ALDH9A1, KMT2E, EPB41L3, SIRPB1, SLC36A1, ATOX1

Column: 13099_2021_474_MOESM6_ESM.xlsx-G_Clostridium_IV_RNT-ens_gene_id; 13099_2021_474_MOESM6_ESM.xlsx-G_Clostridium_IV_RNT-mol_name
Caption: The integral fine mapping results are shown in Additional file 5, **6**  Additional file 6: Table S6. Fine mapping results for gut microbiota in transverse colon
Genes (57): MAP1B, PLCB2, CCDC32, ZFYVE19, PDK1, LIN52, ENTREP2, BBS2, PCYOX1L, TPBG, ART5, ACOT4, SRP14, ABCD4, C11orf42, DCAF4, MROH8, EIF2B2, BPI, MANBAL, CHRFAM7A, UTP15, ENTPD5, ANKRA2, POLR2C, FCHO2, ESRRB, ACOT1, DOP1A, PHGR1, KNSTRN, TTLL5, SMPD1, CAVIN3, EIF2AK4, ZNF217, IVD, GOLGA8H, LPCAT2, HEATR4, FHIP1B, ME1, RWDD2A, RPS6KL1, UBQLNL, PTGR2, RRM1, ZNF410, PGF, PLLP, NUP98, MLH3, ACOT2, BDP1, TRIM68, CDCA7, CHRNA1

Column: 13099_2021_474_MOESM6_ESM.xlsx-G_Clostridium_sensu_RNT-ens_gene_id
Caption: The integral fine mapping results are shown in Additional file 5, **6**  Additional file 6: Table S6. Fine mapping results for gut microbiota in transverse colon
Genes (109): PDCD10, SFXN4, NIPSNAP1, CALCOCO2, VSIG8, VANGL2, COLEC11, SFI1, NUP62, BHMT2, MICB, HOXB9, SIGLEC11, HSD17B14, SNF8, SMTN, CHSY3, GNGT2, FCGRT, GAS2L1, CASP4, ASPDH, NHLH1, HLA-DQA1, BMPER, BRD2, MTMR3, WDR11, DOP1A, BHMT, MED25, TSTD1, RNF5, DUSP18, CASP5, RUVBL2, NBPF1, LRRN2, C5orf63, KLHDC7A, MRPL10, HLA-C, TPO, ME1, MICA, TAGLN2, INPP5F, PADI2, TENT2, ATF6B, HLA-DRB5, HLA-DQB1, SLC6A16, IZUMO1, SLC35E4, MORC2, RWDD2A, EFCAB13, FIGN, CROCC, SEC23IP, KBTBD2, ARSB, LIMK2, SIGLEC16, HLA-DQB2, EGFL8, THOC5, ALDH7A1, FBN2, BAG6, NIT1, AP3B1, SCRN2, CBX1, NUCB1, DKKL1, CYP21A2, C4A, CASP1, TBCA, APOM, SEC14L6, PITRM1, PPFIA3, AGER, SKIC2, HOXB2, ATP1A2, HLA-DOB, TTLL6, OSBP2, HOXB5, KCNJ10, LY6G5B, AP2A1, PRRT1, NOTCH4, HLA-DQA2, PNPO, SNX11, IRF3, FCRLA, NANOS1, TPBG, PRR12, ALDH16A1, SCAMP1, ABAT

Column: 13099_2021_474_MOESM6_ESM.xlsx-G_Clostridium_sensu_RNT-mol_name
Caption: The integral fine mapping results are shown in Additional file 5, **6**  Additional file 6: Table S6. Fine mapping results for gut microbiota in transverse colon
Genes (110): EFCAB13, CYP21A2, HOXB2, AGER, SIGLEC11, DUSP18, HSD17B14, APOM, CASP1, LIMK2, C5orf63, GNGT2, ALDH16A1, HOXB5, NIT1, HLA-DQB2, BRD2, PRR12, NHLH1, TAGLN2, WDR11, PADI2, HLA-DQA2, PPFIA3, TSTD1, NBPF1, SMTN, GAS2L1, TPO, RUVBL2, ABAT, CHSY3, HLA-DOB, KBTBD2, TPBG, ATF6B, IRF3, ASPDH, THOC5, FCGRT, PDCD10, SEC14L6, HOXB9, PNPO, OSBP2, DOP1A, FIGN, SKIC2, CROCC, PITRM1, SNF8, SFI1, EGFL8, SLC35E4, TTLL6, BMPER, KLHDC7A, BHMT2, FCRLA, CASP4, SNX11, TENT2, ATP1A2, SCRN2, NIPSNAP1, TBCA, RWDD2A, SIGLEC16, MICA, FCGR2C, BAG6, PRRT1, MORC2, NUCB1, VANGL2, HLA-DRB5, NUP62, HLA-C, CBX1, ARSB, DKKL1, ME1, CASP5, MRPL10, LY6G5B, HLA-DQB1, NANOS1, IZUMO1, CALCOCO2, AP2A1, MED25, BHMT, AP3B1, SCAMP1, SLC6A16, MTMR3, LRRN2, FBN2, VSIG8, MICB, C4A, ALDH7A1, KCNJ10, SEC23IP, HLA-DQA1, RNF5, COLEC11, NOTCH4, SFXN4, INPP5F

Column: 13099_2021_474_MOESM6_ESM.xlsx-G_Clostridium_XlVa_RNT-ens_gene_id; 13099_2021_474_MOESM6_ESM.xlsx-G_Clostridium_XlVa_RNT-mol_name
Caption: The integral fine mapping results are shown in Additional file 5, **6**  Additional file 6: Table S6. Fine mapping results for gut microbiota in transverse colon
Genes (60): AMIGO1, SLC25A29, BSCL2, MS4A14, GSTM4, QDPR, BEGAIN, BTBD16, PDF, RPS3A, IL34, DMRTA1, DCLK2, CLEC18A, BNIP1, FAM111A, DTX4, GSTM1, ST6GAL2, ECRG4, MS4A2, MTSS2, ARMC7, C10orf88, TMEM132A, SNTB2, GSTM3, MTNAP1, INCENP, EFHB, DMBT1, GATB, DCAF16, TGFBRAP1, CALB2, MS4A7, MYRF, ACADSB, PROM1, TMED6, RPL26L1, ASRGL1, UTP4, WDR25, EXOSC6, ATXN7L2, MS4A12, FADS2, TTC9C, TMEM216, ATP5PD, ARMS2, MS4A10, PLEKHA1, GLYATL1, TACC2, DRAM2, COG4, TMEM179B, PRPF19

Column: 13099_2021_474_MOESM6_ESM.xlsx-G_Clostridium_XVIII_RNT-ens_gene_id; 13099_2021_474_MOESM6_ESM.xlsx-G_Clostridium_XVIII_RNT-mol_name
Caption: The integral fine mapping results are shown in Additional file 5, **6**  Additional file 6: Table S6. Fine mapping results for gut microbiota in transverse colon
Genes (59): TKTL2, FIGN, PIP5KL1, CRYM, C9orf78, CISD1, PSRC1, BPI, NAIF1, SLC25A16, ACSM1, CLCC1, ADRB1, STAB2, GSTM3, ODF2, RIT2, VWA2, SKOR1, ENDOG, TIPIN, ATXN7L2, MROH8, GRTP1, OSBPL6, PKN3, FKBP7, NPIPB4, PHYHD1, AMIGO1, F10, AK1, GSTA1, SPOUT1, CASP7, BICC1, DNAH3, ATP11A, DPM2, GSTM5, NPY1R, SH3GLB2, GSTA4, PTPA, IQCH, TRIM2, ATOH7, PDE11A, URM1, SETBP1, GLT8D2, GSTM1, STXBP3, GSTM4, CRAT, NSUN6, MANBAL, ACSM5, BARD1

Column: 13099_2021_474_MOESM6_ESM.xlsx-G_Collinsella_RNT-ens_gene_id; 13099_2021_474_MOESM6_ESM.xlsx-G_Collinsella_RNT-mol_name
Caption: The integral fine mapping results are shown in Additional file 5, **6**  Additional file 6: Table S6. Fine mapping results for gut microbiota in transverse colon
Genes (86): AEBP2, TRIM45, PID1, RGS5, CYB5R3, PGAM1, CYB5D1, NAGA, GPR17, ST13, NDUFA6, YBX2, CSDC2, SP140L, KCNJ2, ALDH9A1, MRPL38, TCTN3, ARMC1, TRIM65, FBXO36, EXOSC1, ENTREP2, SNX13, ZC3H12D, POLR2D, CLDN7, MARVELD1, VXN, APBA2, PRPSAP1, CYP2D7, SACK1F, RTP4, ARHGAP19, BIN1, WBP2NL, RRP7A, RMND1, FBF1, KRABD2, MEI1, RRP12, CCDC134, ETFDH, ABCA10, NPC1, PPID, SNU13, PGS1, EP300, RNF157, SLC22A15, KCNAB3, QRICH2, SCUBE2, CYP27C1, SMDT1, MFSD11, EFNB3, CHRNB1, EDEM1, SAP130, SLC16A6, ERCC3, TMEM144, CYP2D6, SLC16A14, GON7, CTC1, ST6GALNAC2, ZNF143, MTFR1, MXRA7, MORN4, NMRK1, PYROXD2, RMC1, ADHFE1, C9orf40, CD101, VANGL1, SAT2, PROC, SUMF1, TTF2

Column: 13099_2021_474_MOESM6_ESM.xlsx-G_Coprobacter_RNT-ens_gene_id; 13099_2021_474_MOESM6_ESM.xlsx-G_Coprobacter_RNT-mol_name
Caption: The integral fine mapping results are shown in Additional file 5, **6**  Additional file 6: Table S6. Fine mapping results for gut microbiota in transverse colon
Genes (51): RUVBL2, SPRYD7, ALDH16A1, SENP7, LPCAT2, AP2A1, ASPDH, CARS2, C20orf96, ZNF248, SIGLEC16, IZUMO1, APRT, RNF166, RCBTB1, MED25, ATRNL1, KLHDC4, NDUFA12, PRR12, FCGRT, RTP4, RNASEH2B, CYP27C1, SASH1, PSMF1, HSPA12A, SETDB2, PDZD8, DKKL1, CTU2, BIN1, PPFIA3, RSPO4, SLC6A16, PNLIPRP2, POLR2C, BBS2, IRF3, EBPL, NUP62, HSD17B14, SLC18A2, SNRPF, VWA2, SIGLEC11, GPR17, PHF11, SAMD5, NUCB1, PLLP
